Gene lists read by software from the paper's tables and supplementary files (Rummagene). Names were converted to human gene symbols, whatever the organism studied; row order is not kept.

Genes (110): GUCA1A, CYP24A1, PRSS21, LCK, CCL5, ADORA3, CDT1, FNTB, PRF1, HP, CD69, GZMB, LAG3, HBB, TREM1, CDH20, PLK5, TWIST1, RBP4, CCNE1, MT-CO1, RASL11B, MEIS1, CPXM1, FN1, MMP9, PRMT1, SETDB2, ECI1, CHAF1B, GPR174, UMOD, ID3, IL13RA2, STMN1, BTN1A1, NTF3, CGAS, MX1, ADAM12, ITLN1, DCTPP1, SCN2A, ZMAT3, MMP13, MMP8, MGLL, CD96, CES1, PLIN1, NR1D1, STIL, CBR1, GPR15, IFNG, ADAMTS7, NTN4, THBS1, IL23A, MCM2, IL11, GPR19, NR1D2, APOA4, CDCA5, CD7, GZMA, OLR1, ATOH8, APOA1, PDPN, HIF3A, E2F1, CD3E, COLEC12, RAD51, CFD, NDUFV3, SYCE2, MCM3, LOX, ALB, PGF, MCM6, GPC3, IL21R, RAB30, SRP14, APOE, CD8A, MIOX, CD6, LYZ, TACSTD2, CCL3, BASP1, DCN, PCNA, MMP3, RETN, CLEC12A, AGT, NFE2, POLA1, ERO1A, HTRA4, C5AR2, DSN1, MMP10, IFIT1
Column: FNR-63-1559-s002.xlsx-Table_S2-Unnamed_11
Caption: The Information of all differentially expressed genes (DEGs) between Group Con and Group GLP screened out in this study  Click here for additional data file

Paper: PMC6387425
